Source: Rummagene, which extracts columns of genes from supplementary tables. Genes are given as human symbols even where the study used another organism, and not in the table's order.

Genes (60): YTHDF1 ADSS2 WDR12 GART TRIM37 NOP2 NIPA2 HSPD1 ACP1 CSE1L NDUFAF5 GTF3C3 ERAL1 PRCC NKIRAS2 MRPS30 MSH6 PRPF3 CNIH4 TFB2M MAGOHB PAICS PRPF4 LRRC59 SLC31A1 MAK16 PPAT NPLOC4 KDM5B EIF3J IARS2 DKC1 RPN2 PUS7 NOL11 DCTN5 EPRS1 RRP15 KIF2A TTI1 INTS14 B4GALT3 BRIX1 TBCE XPOT MCCC2 IARS1 DUSP12 GMPS CCDC86 RBM34 GNAI1 ALG8 DARS1 GNPAT POLR2D SFXN1 MRPS35 COIL CDC23
Column: Data_Sheet_1.CSV--Royalblue
Caption: Click here for additional data file

Genes (120): RERE SYF2 DNAJC8 C1orf174 USP33 RSRP1 SERBP1 MT1E MAGOH PPP3CB MT1M SRRM1 CZIB SCP2 NIPAL3 LRRC47 EIF3I H6PD S100PBP ZMPSTE24 SLC9A1 CTNNBIP1 USP24 FOXJ3 PSMB2 TMEM53 GNG12 PPCS PLEKHM2 EMC1 DDOST ZMYM4 HMGCL SH3GLB1 PNRC2 RSBN1 NECAP2 UBR4 INTS11 PLPP3 GSTM1 ZBTB48 EXTL2 PRDM2 ERI3 ZZZ3 EPS15 AGO1 PPP1R8 ARID1A PTP4A2 SNRNP40 EIF4G3 BEND5 PANK4 PIGV RPF1 RER1 MAP3K5 AKR1A1 KPNA6 SCMH1 MEAF6 TMEM35B SNIP1 CDK11B CLSTN1 STX12 TM2D1 TAF12 TMEM59 CMPK1 RPA2 GSTM2 FBXO42 ERMAP PIGK HDAC1 TRIT1 SDF4 MTF1 BSDC1 ZNHIT6 DPYD TRAPPC3 WASF2 DNAJB4 USP48 EVI5 TTC4 RNF11 LRRC41 HYI UROD TMEM39B PPIE DR1 HP1BP3 OSBPL9 DVL1 RNF220 SELENOF SRSF4 AHDC1 NRDC GPBP1L1 MXRA8 TMEM50A VAMP3 SLC35E2B AHCYL1 SF3A3 EXOSC10 KDM1A PEF1 PUM1 TXLNA EIF2B3 GTF2B UBE4B
Column: Data_Sheet_1.CSV--Tan
Caption: Click here for additional data file

Paper: PMC7674612
